Gene lists read by software from the paper's tables and supplementary files (Rummagene). Names were converted to human gene symbols, whatever the organism studied; row order is not kept.

Genes (9): TGFBI, IL13RA1, MDH2, G6PC2, B3GAT3, COG2, HDAC4, STC1, SRD5A3
Column: BMRI2021-6680066.nxml--Gene_ID
Caption: glycolysis-related genes, which are G6PC2, STC1, HDAC4, COG2, SRD5A3, MDH2, IL13RA1, TGFBI, and B3GAT3 (**Table 2**)  Nine prognostic mRNAs significantly associated with overall survival in patients with GBMG6PC2STC1HDAC4COG2SRD5A3MDH2IL13RA1TGFBIB3GAT3

Genes (19): COG2, HK3, GUSB, B3GAT3, TGFBI, ALDH3B1, MDH2, SRD5A3, SDC1, STC1, CHST2, XYLT2, IL13RA1, PFKFB4, G6PC2, COL5A1, HDAC4, STAT3, CHPF2
Column: 6680066.f1.doc-0-Gene
Caption: Results of multivariate Cox regression analysis of 19 survival-related genes  Click here for additional data file

Paper: PMC8225435
